Paper: PMC6586905
Gene lists read by software from the paper's tables and supplementary files (Rummagene). Names were converted to human gene symbols, whatever the organism studied; row order is not kept.

Column: 41467_2019_10379_MOESM3_ESM.xlsx-Figure_4-Figure_4a; 41467_2019_10379_MOESM3_ESM.xlsx-Figure_S4-Supplementary_Figure_4a
Caption: Source Data
Genes (39): FBN1 ADAM12 DKK3 FOXF2 COL1A1 LOXL2 SPARCL1 COL5A2 COL6A3 LOXL1 COL18A1 SPARC ITGBL1 COL5A1 COL6A1 COL3A1 RUNX2 COL16A1 COL5A3 DACT1 ASPN CDH11 VCAN TIMP2 COL10A1 FST CTSK EPYC OGN COL15A1 SPOCK1 ITGA11 ECM2 PCOLCE COL1A2 FSTL1 PLAU COMP SPON1
